Paper: PMC11707147
Source: Rummagene, which extracts columns of genes from supplementary tables. Genes are given as human symbols even where the study used another organism, and not in the table's order.

Column: 41439_2024_308_MOESM11_ESM.pdf-0-MAPPED__GENE
Genes (6): LRP8, OR10Z1, RUNX3, CHIT1, TDRD5, PCSK9

Column: 41439_2024_308_MOESM11_ESM.pdf-14-NEBL
Genes (5): LOXL4, NEBL, SYNPO2L, JAML, TRIM66

Column: 41439_2024_308_MOESM12_ESM.pdf-0-Gene
Genes (17): FSD1, CSNK1A1L, IQCN, RBM3, DST, MUC16, APP, ZNF277, ADAM33, SRD5A3, HMCN1, ALPK3, GPT2, GK, SNTA1, OR2G3, DSC3

Column: 41439_2024_308_MOESM13_ESM.pdf-0-Unnamed_4
Genes (21): CHIA, SLC7A13, OR10H2, SPMAP2, OVCH1, SPAG17, MPP3, OR4L1, SUN2, MS4A13, APOL5, DOCK8, ZNF239, NXPE1, LMO7, OR52N2, PRG4, CYB5D1, TTN, GDPD4, ZNF577
